Paper: PMC12163420
Source: Rummagene, which extracts columns of genes from supplementary tables. Genes are given as human symbols even where the study used another organism, and not in the table's order.

Column: fchem-13-1574702.nxml-TABLE_7-Adj_P-_value
Genes (17): C1QTNF4 CADPS CALM1 CD2BP2 CDC37 DZIP3 FABP3 NDUFA7 NRXN3 PPP2R2D PRMT7 RTN3 SNAP25 SST UCHL1 UTP4 YWHAZ
